Paper: PMC6632218
Source: Rummagene, which extracts columns of genes from supplementary tables. Genes are given as human symbols even where the study used another organism, and not in the table's order.

Column: 40425_2019_664_MOESM3_ESM.xlsx-Sheet0-Unnamed_1
Caption: movement by altering the expression of a number of molecules involved migration (Additional file **3**)  Table S2. The upregulated cell movement pathway for SV vs. untreated group by IPA. SV induced SD upregulated gene sets are clustered by DAVID analysis (SV vs. Untreated). Gene clusters are ranked by enrichment score. (XLSX 9 kb)
Genes (32): APBB1IP, BACH2, BATF, CBFB, CCL1, CCL5, CCR2, CCR4, CCR5, CXCR3, CXCR5, ETV6, GPR132, HSPD1, IL10, IL21, ITGB1, JAK3, LAG3, LCP1, LDLR, PDCD1, PECAM1, PYCARD, RAC2, RAP1A, S1PR1, S1PR2, SH2D1A, TNFRSF8, TNFSF14, WAS
